Source: Rummagene, which extracts columns of genes from supplementary tables. Genes are given as human symbols even where the study used another organism, and not in the table's order.

Genes (13): TBL1Y, ZFY, UTY, EIF1AY, LY6D, TRNP1, RPS4Y1, MAP7D2, RPS4Y2, KDM5D, DDX3Y, USP9Y, PRKX
Column: zr-41-4-431.nxml--Gene_name
Caption: The DEGs between female and male infantsMAP7D2ENSMMUG00000041274KDM5DZFYENSMMUG00000054467C14H11orf87USP9YUTYENSMMUG00000059200DDX3YENSMMUG00000049458LY6DENSMMUG00000049951EIF1AYPRKXTRNP1ENSMMUG00000061378RPS4Y2TBL1YENSMMUG00000055339RPS4Y1ENSMMUG00000055357CYorf15A

Paper: PMC7340523
